Paper: PMC12392060
Gene lists read by software from the paper's tables and supplementary files (Rummagene). Names were converted to human gene symbols, whatever the organism studied; row order is not kept.

Column: FSB2-39-e70971-s002.docx-0-Gene
Genes (6): IGFBP2, IGFBP5, IGFBP4, IGFBP1, IGFBP7, IGFBP6

Column: FSB2-39-e70971-s002.docx-2-Target_Gene
Genes (12): PLIN2, FABP3, CD36, LPL, XDH, ACACA, VLDLR, ACSS2, FASN, GAPDH, SCD, ACSL1
